Source: Rummagene, which extracts columns of genes from supplementary tables. Genes are given as human symbols even where the study used another organism, and not in the table's order.

Genes (7): ATP5PF, F2, F3, F5, F7, F8, F9
Column: pharmaceutics-15-02510.nxml--Formulation
Caption: of nine experimental runs, and the design matrix detailing these runs is provided in **Table 3**  Formulation variables and responses of design matrixF1F2F3F4F5F6F7F8F9

Paper: PMC10610052
